Paper: PMC8482360
Source: Rummagene, which extracts columns of genes from supplementary tables. Genes are given as human symbols even where the study used another organism, and not in the table's order.

Column: 41401_2021_772_MOESM1_ESM.docx-1-Gene_symbol
Caption: on average 76.61% of reads were uniquely mapped to the reference genome (Supplementary Fig. **S1a**)  Supplementary Materials
Genes (10): ACE GNAQ GNG10 GNG5 PIK3C3 PRKACB PRKCI PRKD1 SOS1 SOS2
